Source: Rummagene, which extracts columns of genes from supplementary tables. Genes are given as human symbols even where the study used another organism, and not in the table's order.

Genes (20): ANGPTL4, BEND3, CCL2, CXCL8, DUSP1, EP300, FKBP5, FOSL1, GAPDH, HPRT1, ICAM1, KMT2D, MED14, NCOA1, NCOA2, RPLP0, SGK1, SMARCA2, TSC22D3, ZBTB20
Column: mmc6.pdf-0-RT-qPCR_primers_human

Genes (50): AHDC1, ARID1A, ARID1B, BCL7C, BCL9L, BRD7, CREBBP, CUX1, DNTTIP1, EP300, HNF1B, JMJD1C, JUND, KDM6A, KMT2C, KMT2D, MED11, MED12, MED14, MED15, MED17, MED22, MED23, MED24, MED27, MED4, MED6, MED8, MIDEAS, NCOA2, NCOA3, NCOA6, NIPBL, NRIP1, PAXIP1, PIAS1, PRR12, QSER1, RBPJ, SMARCD1, SMARCD2, TAF4, TCF12, TCF20, TRIM11, TRIM24, TRIM33, TSG101, YAP1, YEATS2
Column: mmc6.pdf-1-Gene_name

Genes (50): ACTL6A, ASH2L, BEND3, BICRA, BRD4, CEBPB, CHD9, DMAP1, DPF2, EP400, ETV6, FOSL2, FOXK2, HDAC3, IRF2BP2, JUNB, KAT5, LEO1, MBD3, MED1, MED10, MED13, MED13L, MED18, MED21, MED30, MED31, NCOR1, NFIC, NR3C1, PHF2, PSMB1, RAI1, RBBP5, SMARCA2, SMARCB1, SMARCC1, SMARCC2, SMARCE1, SUPT20H, SUPT7L, TAF5L, TAF6L, TEAD1, TRRAP, ZMYND8, ZNF148, ZNF281, ZNF592, ZNF609
Column: mmc6.pdf-1-Gene_name_1

Genes (48): AKR1C2, ALDH16A1, ARID2, BCOR, CCNC, CHD4, CIC, CSTB, DPY30, FBXO22, FOSL1, GATAD2B, GRWD1, HDAC1, HDAC2, KDM3B, LMCD1, LYST, MBD2, MED16, MRPL13, NCOR2, NFIB, PBRM1, PCBD1, PCF11, PRPF31, RCOR1, RNASEH2B, RPRD2, SCAI, SIN3A, SMARCD3, SNW1, SNX1, SPEN, TADA1, TAF6, TAF9, TBL1XR1, TKT, WBP2, WDR5, YEATS4, ZBTB20, ZMYM4, ZNF217, ZNF687
Column: mmc6.pdf-1-Gene_name_2

Paper: PMC10957501
